Paper: PMC3858335
Gene lists read by software from the paper's tables and supplementary files (Rummagene). Names were converted to human gene symbols, whatever the organism studied; row order is not kept.

Column: pone.0082562.s002.xlsx-CYP_SNP-CYP
Caption: The current study identified 199 non-synonymous coding SNPs with frequencies greater than one percent (**Table S2**)  Extended table of differentially expressed CYPs and their SNP frequencies. The extended table lists possibly CYP-activity damaging SNPs. CYP SNPs with frequencies (%) greater than one percent were included. The data was extracted from the 1,000 Genomes Project site (http://www.1000genomes.org/). (XLSX)  Click here for additional data file
Genes (39): CYP2B6 CYP26A1 CYP4F2 CYP1A1 CYP2D6 CYP2C9 CYP1B1 CYP11B2 PTGIS CYP4A22 CYP2C8 CYP2C18 CYP4B1 CYP2A13 CYP7B1 CYP4F3 CYP4F12 CYP2A6 CYP4A11 CYP11B1 CYP4F8 CYP4F11 CYP2A7 CYP7A1 CYP4V2 CYP2F1 CYP2C19 CYP19A1 CYP2E1 CYP8B1 CYP2W1 CYP21A2 CYP3A5 CYP1A2 CYP3A43 CYP2S1 CYP4F22 TBXAS1 CYP3A7

Column: pone.0082562.s001.xlsx-Tabelle1-Cytochrome
Caption: table including gene information and frequencies in other ethnic groups can be found in **Table S1**  Extended table of CYP SNP frequencies in Caucasians and other ethnics. The table includes the content of Table 1 and further information (other ethnics and nucleotide changes) that have been extracted by text mining. (XLSX)  Click here for additional data file
Genes (8): CYP2A6 CYP2C19 CYP2B6 CYP2D6 CYP1A1 CYP2C9 CYP3A4 CYP1A2
